Paper: PMC7522519
Source: Rummagene, which extracts columns of genes from supplementary tables. Genes are given as human symbols even where the study used another organism, and not in the table's order.

Column: jpr-13-2389.nxml--Spearman_s_Rho
Caption: Table 2 shows the descriptive PSQI information for our sample. **Table 3**  Intercorrelation Matrix Among the PSQI Components (n=69)C1C2C3C4C5C6C7
Genes (6): C2, C3, C4A, C5, C6, C7
